Paper: PMC7452134
Gene lists read by software from the paper's tables and supplementary files (Rummagene). Names were converted to human gene symbols, whatever the organism studied; row order is not kept.

Column: main.nxml--Unnamed_0
Caption: System (Applied Biosystems, Thermo Fisher Scientific) and normalized to TBP. Primers are listed in **Table 1**  List of primersTBPDMT1TfRCPFPNFTHFTLFTMTHERC2PCBP1NCOA4miR-6862-5p
Genes (9): CP FTH1 FTL FTMT HERC2 NCOA4 PCBP1 SLC40A1 TBP
